Paper: PMC5872349
Source: Rummagene, which extracts columns of genes from supplementary tables. Genes are given as human symbols even where the study used another organism, and not in the table's order.

Column: jcdd-05-00001.nxml--Gene_Treatment
Caption: the ion pump ATP4 [38,39,40,41], bilateral induction of the Nodal cascade has been reported (**Table 1**)  Nodal cascade gene expression patterns in selected LR mutantsbrachyurymethyl celluloseFOXJ1KIF3ARFX2DNAH11DNAH9DNAH5DYX1C1VANGL1VANGL2NODALDAND5GDF1/GDF3PKD2PKD1L1
Genes (14): RFX2, VANGL1, DNAH9, PKD2, KIF3A, NODAL, DAND5, FOXJ1, PKD1L1, DNAH11, DNAH5, DNAAF4, VANGL2, TBX1
